Paper: PMC9241446 (part 42 of 50)
Source: Rummagene, which extracts columns of genes from supplementary tables. Genes are given as human symbols even where the study used another organism, and not in the table's order.

Column: DataSheet_1.xlsx-Supplementary_file_1-Unnamed_323
Caption: R-packages limma (28) and clusterProfiler (29) respectively. The gene set libraries for GSEA ( **Supplementary File 1**)  Gene set library for GSEA  Click here for additional data file
Genes (53): ATP6V0C, FEM1B, RBM14, ZNF765, TBC1D10B, PPP2R2C, OR2T11, CSTF2, KLHL36, SOX4, PTBP3, POU1F1, HBB, CIITA, MATK, SLC67A2, GDF7, TAF7, ST8SIA3, RYK, POLD2, SMARCA2, APOBEC3B, P2RX1, SIAH1, DEPDC1, GRB2, RAB7A, SHC1, ARHGAP40, PRG3, CD36, RAB15, RPS18, BABAM2, ZNF761, TCIRG1, CD74, ZNF84, PROC, TLR3, OSR2, SUPT3H, FBXO32, TRIM26, MRPS24, LIMK1, ETS2, CLOCK, MZF1, LIF, PITHD1, PIK3R1

Column: DataSheet_1.xlsx-Supplementary_file_1-Unnamed_324
Caption: R-packages limma (28) and clusterProfiler (29) respectively. The gene set libraries for GSEA ( **Supplementary File 1**)  Gene set library for GSEA  Click here for additional data file
Genes (54): SZT2, PPID, RUNX3, ATRIP, CDC37, CCL2, FEM1C, TAF6, CCR5, RPS17, RPGR, SGK1, TBX3, ATP6V0B, NTRK1, FBXO33, RAB5C, OR2T12, VPS4B, NLRP8, TBC1D10C, RELN, APOBEC3C, PKIB, AP4M1, GDF6, SOCS2, ARRDC1, IL18, BNC1, KCTD17, SLC2A4RG, MRPS21, BCAS3, IL23R, CCNQ, PKHD1, CRH, TBX22, MAPK3, CTSZ, UNC80, ACTG2, HIVEP2, KRAS, OSR1, NR5A2, LIMK2, KLHL30, TBC1D5, ST8SIA4, OSM, GDF2, HMX1

Column: DataSheet_1.xlsx-Supplementary_file_1-Unnamed_325
Caption: R-packages limma (28) and clusterProfiler (29) respectively. The gene set libraries for GSEA ( **Supplementary File 1**)  Gene set library for GSEA  Click here for additional data file
Genes (55): TCL1A, ZFP90, CALR, PAF1, GIT1, NUP160, KIRREL3, OR5H15, MYOD1, ZNF76, TBX21, PKIG, VAV1, SLC44A2, FEM1A, ZNF880, PAK2, IL1A, ATAD3A, CDC37, THOC2, HHIP, AP4M1, PTPRJ, NLRP5, TFAP2A, TBX2, KDM2B, PDE10A, CBY3, ITGB1, RNF11, RBMX, ARHGAP10, PLPP1, LIG4, TRERF1, SOCS5, ZKSCAN1, DDIT4, HTATIP2, FBXO34, CBFA2T3, SIAH2, SMARCA4, CCL1, HGF, IMMP2L, ALG3, DDR2, HTR2B, CSTF1, POLK, ERLEC1, CALCR

Column: DataSheet_1.xlsx-Supplementary_file_1-Unnamed_326
Caption: R-packages limma (28) and clusterProfiler (29) respectively. The gene set libraries for GSEA ( **Supplementary File 1**)  Gene set library for GSEA  Click here for additional data file
Genes (54): SMARCE1, RAB13, CCND3, GCG, FOXE1, CD38, UBE2A, ACVRL1, NR5A1, ADRA1D, CITED1, COMMD7, GCLC, SOCS6, THOC1, TYK2, CNTN6, FYN, HUNK, HBB, ARRDC4, RNF14, IFI27, TP73, TBX20, MRPL9, VEGFA, HIVEP1, KLHL31, TLK2, FBXL18, OSM, NLRP6, FBXO40, RPS19, RALBP1, MGST2, PKP4, NOS3, TLK1, CTSS, LMOD2, DEAF1, BAP1, OR1S2, PPM1D, TBX1, COMMD1, TAF5, EFL1, IL2RB, CYBB, SSX2, RELA

Column: DataSheet_1.xlsx-Supplementary_file_1-Unnamed_327
Caption: R-packages limma (28) and clusterProfiler (29) respectively. The gene set libraries for GSEA ( **Supplementary File 1**)  Gene set library for GSEA  Click here for additional data file
Genes (54): DDAH2, MZF1, CTSZ, RHOC, LPAR2, OR5H14, SWT1, SCARA5, MSX2, HAND1, THOC3, VPS35, UHRF1, EDF1, TAF4, CTSH, LGALS1, DSN1, CITED2, TBC1D8, ANP32B, IL1B, PLA2G6, IL34, HHEX, SOX9, CDC50A, CDC73, PTGIR, CYBA, BCOR, TRIM21, KLHL20, KLHL32, PAK1, MET, CSNK1E, PRKN, CTR9, LMOD1, COMMD1, TGFBR1, CAPN3, BAK1, VDR, LIFR, FBXL19, FBXO41, ATRX, ZNF883, APLP1, DDR1, WAPL, HNF1A

Column: DataSheet_1.xlsx-Supplementary_file_1-Unnamed_328
Caption: R-packages limma (28) and clusterProfiler (29) respectively. The gene set libraries for GSEA ( **Supplementary File 1**)  Gene set library for GSEA  Click here for additional data file
Genes (54): HIVEP3, PRDM5, RAB14, CASZ1, NLRP3, TMEM250, RPS19, UCHL3, IL31, STK33, OR1S1, IKZF1, ARNT, TINF2, FBXL16, SHQ1, ZNF761, LRRC8A, ALG1, SDCBP, APLP2, ZFHX3, ARRB2, WFDC1, ADRA1A, ZBTB38, PTPRJ, THOC6, CBFA2T2, IL1A, ACTR1B, TMPRSS6, MGST3, GPRIN1, TRPM4, MOG, AURKB, TLK1, RUNX1T1, ZNF831, TGFBR2, GDNF, FBXW7, PLCB3, REXO4, CBY1, NPM1, CCND2, TAF3, TLR2, ABCD1, HAND2, CILK1, FBXO6

Column: DataSheet_1.xlsx-Supplementary_file_1-Unnamed_329
Caption: R-packages limma (28) and clusterProfiler (29) respectively. The gene set libraries for GSEA ( **Supplementary File 1**)  Gene set library for GSEA  Click here for additional data file
Genes (57): PTPN23, TSC2, TNP1, APOE, BAMBI, CCND1, IL32, CTSS, FGFR1, BST2, VPS45, ITGB6, TOX4, UBE2Z, TRIM22, TXNDC12, PCNP, IL11, PTK6, EEF2, NLRP4, TOPORS, TRIM28, RPL35A, PLEKHG5, OR13D1, FEZ2, KRAS, THRB, PPP3CB, TGIF2, FOXE1, FOXJ3, SOX5, RAP1A, TP53, FBXL14, CLK3, LPAR3, DUSP15, VPS35, FOXB1, TAF2, SNW1, SLC2A4RG, EIF2D, PRDM1, GON4L, SUV39H2, IKZF2, LIG4, IL1B, CBL, TP53INP1, THOC5, GABRG1, TFAP2A

Column: DataSheet_1.xlsx-Supplementary_file_1-Unnamed_330
Caption: R-packages limma (28) and clusterProfiler (29) respectively. The gene set libraries for GSEA ( **Supplementary File 1**)  Gene set library for GSEA  Click here for additional data file
Genes (53): RAP1B, CEBPA, DCUN1D3, TRIM33, IL1R1, SOX4, RNF144B, ZNF814, STK36, YAP1, EIF2D, TOX3, CRIM1, KIF16B, HASPIN, NLRP2, SATB1, PPIF, PIK3AP1, CCPG1, RAB19, EDN1, TSC22D1, CLK2, LPAR4, ASB11, POLI, S1PR2, HYPK, FGF18, PLK5, HTR3D, MYOCD, BST2, SREBF1, RPS10, FOXJ2, THOC7, IKZF3, RELB, IL37, ZNF880, DSN1, KITLG, RPL23A, HDAC1, SP1, CARD14, KCTD6, BICD1, SUV39H1, ZNRF1, NGF

Column: DataSheet_1.xlsx-Supplementary_file_1-Unnamed_331
Caption: R-packages limma (28) and clusterProfiler (29) respectively. The gene set libraries for GSEA ( **Supplementary File 1**)  Gene set library for GSEA  Click here for additional data file
Genes (55): LOXL2, LMOD3, POU4F1, IL1R2, RELA, NR5A2, MAGEC2, INSL6, DPEP1, THRA, FGF17, TLR9, SMARCE1, STK38, RBKS, RUNDC1, ATP2B4, EDN2, KLF4, LPAR5, THAP1, PTPRK, MAGT1, FSHR, ZBTB32, UBE2O, IKZF4, PDE8A, ZNRF2, GAPDH, FBXL15, CD86, SP3, SOX2, TOX2, ACTR1B, MSRA, THOC6, RNF144A, POU3F1, TNFRSF18, TMEM129, PAK4, RSL1D1, ZFPM2, MME, SP100, ITGB1, IFIT3, HLF, FGF9, LAMA3, FGFR4, MSN, PLP2

Column: DataSheet_1.xlsx-Supplementary_file_1-Unnamed_332
Caption: R-packages limma (28) and clusterProfiler (29) respectively. The gene set libraries for GSEA ( **Supplementary File 1**)  Gene set library for GSEA  Click here for additional data file
Genes (53): CEP290, FOXJ1, RMND5A, CALR, KLHDC8A, NPY2R, PNRC2, HTR3E, MGST1, TBC1D23, TBX5, GRB7, ITCH, FES, RAE1, RELA, RAP1A, NR5A1, BPIFB2, CEP43, EDF1, FLT1, KLHL41, CEBPA, ZNF503, TLR9, CAMKV, GRHL2, PCID2, BRCA1, RPS11, RSAD2, PRKN, EDN3, ORMDL3, PPID, RAB17, FGFR3, HMGA2, PAK3, LOXL3, POLH, SOX4, GP1BA, CEBPB, SLTM, ZNF516, RAD50, SMAD4, KAT5, MCIDAS, LRP8, HNRNPUL1

Column: DataSheet_1.xlsx-Supplementary_file_1-Unnamed_333
Caption: R-packages limma (28) and clusterProfiler (29) respectively. The gene set libraries for GSEA ( **Supplementary File 1**)  Gene set library for GSEA  Click here for additional data file
Genes (52): PLG, ZNRF3, LAMA2, SAP130, NUP153, HDAC5, SMARCD3, FGFR2, RBAK, GUF1, RAF1, ZNF879, CD28, ERBIN, ID2, LIMD1, NEU1, PAK6, MT3, IL15, AURKB, WNT3A, FLNB, CD81, HNRNPA2B1, IL38, HTR3B, SOD2, KLHDC8B, WNK1, TBX6, CHMP4A, GOLPH3, CRTC3, PPEF1, RAP1B, STK39, DRD2, TLR3, POU3F2, PCDHA13, CYP27B1, RAB18, BMP2, HCK, RPS14, INPP5K, LPAR1, ITGB6, SGPP2, REXO4, FUBP1

Column: DataSheet_1.xlsx-Supplementary_file_1-Unnamed_334
Caption: R-packages limma (28) and clusterProfiler (29) respectively. The gene set libraries for GSEA ( **Supplementary File 1**)  Gene set library for GSEA  Click here for additional data file
Genes (52): ZBED3, CEBPD, MLEC, SBNO2, GON4L, FHDC1, TBX5, TFAP2A, RASSF1, SUPT6H, BOK, PODN, RBM14, NR3C1, RCOR1, PPFIA2, PKHD1, HMGA1, KIT, ISG15, ATP2B3, POU3F3, NFX1, FCMR, CD27, WNK2, EIF4A3, HDAC2, EREG, PTHLH, KCTD7, FGF16, EPC1, RMND5B, MAP3K21, RPS13, ATOH8, DBF4, FLT3, FSHB, HNRNPH1, MAGT1, PAK5, VIPAS39, FER, UXT, FBXL2, ZNF514, PRNP, CD28, PCDHA12, STEAP2

Column: DataSheet_1.xlsx-Supplementary_file_1-Unnamed_335
Caption: R-packages limma (28) and clusterProfiler (29) respectively. The gene set libraries for GSEA ( **Supplementary File 1**)  Gene set library for GSEA  Click here for additional data file
Genes (50): QSOX1, TNFSF11, UIMC1, TNFRSF14, GNG11, ARHGAP26, FOXE1, ORMDL3, RELA, ARHGEF12, FTH1, BMP7, RXRA, ITGB5, HSP90AB1, FHOD3, HCK, GAB2, HDAC6, CRTC1, PPP1R27, CIB1, SOX9, CTSG, ZNF91, FBXL12, TBX3, GRM2, APOB, RANGRF, IFI16, SMARCA4, THRB, FBXL4, SLU7, TLR6, NELL1, ZNF510, ERCC4, NUP155, BMPR1A, ZNRF4, WNK3, LRP12, SP1, XIAP, TRIAP1, HGF, ATP2B2, ZNF780B

Column: DataSheet_1.xlsx-Supplementary_file_1-Unnamed_336
Caption: R-packages limma (28) and clusterProfiler (29) respectively. The gene set libraries for GSEA ( **Supplementary File 1**)  Gene set library for GSEA  Click here for additional data file
Genes (50): FASTKD4, GREM1, CTSH, INTS12, MAGI2, ZNF630, CALR, FIGN, TP53BP2, PRDX1, HTR3C, CRTC2, VEGFC, ARHGEF11, ZNF93, IL17A, CCNB1IP1, KLHL42, HNRNPH3, NEU1, PSEN1, IL4, TP53BP1, LAMA3, THRA, GALK2, POM121L2, CD8B, RPS6KB2, HDAC10, MAP3K20, PATL1, LAMA5, E2F1, MLX, PRKN, WNK4, GNG10, SP3, SFTPB, HECTD3, EPC1, FBXL3, HDAC3, PPM1A, PML, HSF1, PCDHA11, INHBA, CC2D1A

Column: DataSheet_1.xlsx-Supplementary_file_1-Unnamed_337
Caption: R-packages limma (28) and clusterProfiler (29) respectively. The gene set libraries for GSEA ( **Supplementary File 1**)  Gene set library for GSEA  Click here for additional data file
Genes (51): HDAC4, ZNF516, RASSF5, PPM1D, CTSG, CD38, FKBP1B, ADCYAP1, FBXL5, CCND1, CD8A, ATP2B1, DRG1, BMPR1B, CD81, FBXL13, SDHA, INHBC, ARHGEF16, TBX2, GFI1, ITGB4, FBXL2, ZFAND6, KRT6A, UBE2R2, MLEC, MAP4K2, IRF1, CEP131, SOX7, DLX4, ZNF780A, KCTD21, APBB1, LDB1, PRELP, ZBED1, DDR2, NUP42, KAT8, HDAC6, INTS13, PSENEN, AVP, PSPC1, GRM1, LAMA2, HBA1, IL23A, PSEN2

Column: DataSheet_1.xlsx-Supplementary_file_1-Unnamed_338
Caption: R-packages limma (28) and clusterProfiler (29) respectively. The gene set libraries for GSEA ( **Supplementary File 1**)  Gene set library for GSEA  Click here for additional data file
Genes (50): FGF19, ARHGEF18, REST, FOXC1, HDAC1, LILRB1, FYTTD1, MAP4K3, TSHZ3, ARRB1, NXT1, BTK, GRM4, HAUS5, NLRP12, HIVEP3, UBA3, QSOX1, PCDHA10, PRDM2, FCER1G, ZNF879, SNX6, ELF1, PAF1, WASHC2C, IL12B, TBX22, ONECUT1, PRIMA1, KCTD13, MPO, IGF1R, GHRL, MAST1, FLT3, NTRK2, TCF7, SRF, TNS2, FLT4, INTS14, MAGEA2, HAND1, MGAT4A, HTR3A, KARS1, INHBB, SFTPC, DDR1

Column: DataSheet_1.xlsx-Supplementary_file_1-Unnamed_339
Caption: R-packages limma (28) and clusterProfiler (29) respectively. The gene set libraries for GSEA ( **Supplementary File 1**)  Gene set library for GSEA  Click here for additional data file
Genes (51): TCERG1L, TP53INP1, CTSH, NTRK3, SOX8, TP63, LIF, HDAC2, KGD4, PRKCD, TBL1X, NUP107, ZFP82, LAMA4, ADGRB1, ADIPOQ, SDC2, WARS1, ZNF514, MAP4K1, TWIST2, NDRG1, FLYWCH1, DHX9, INHBE, SCN8A, FGFR1, FBXL8, ITGB5, FGF10, GRM3, IFI27, INTS10, UBA2, EFNB2, CD40, HIGD1A, HECTD4, ARHGEF17, ATAD2B, GABRG3, CD40LG, GSK3B, TBX21, KIT, VGF, YBX1, BMP4, IL12A, SOCS3, CD36

Column: DataSheet_1.xlsx-Supplementary_file_1-Unnamed_340
Caption: R-packages limma (28) and clusterProfiler (29) respectively. The gene set libraries for GSEA ( **Supplementary File 1**)  Gene set library for GSEA  Click here for additional data file
Genes (54): PKD1, IL10, MAGEA1, MYDGF, CEBPA, PAK1, TCF4, FGF10, STAT5A, INHBA, GABRG2, TP63, PRPF39, PRMT6, CTSD, SCLT1, FADD, SYK, IL17F, DDX21, VEGFD, LAMA5, SDCBP, SUPT4H1, RAB13, ACTA2, HAND2, FBXL7, UBA1, FN3K, CD44, HDAC9, TAF1L, EDNRA, INTS11, CTSG, ITGB3, CAPN3, ALDH1A2, TRIM25, PMP22, PTPA, METAP1, TNFRSF11A, LEP, FBXL4, FOXK2, HARS2, GSK3A, MYO16, AKR1B1, NCOA2, IKZF1, ASAP2

Column: DataSheet_1.xlsx-Supplementary_file_1-Unnamed_341
Caption: R-packages limma (28) and clusterProfiler (29) respectively. The gene set libraries for GSEA ( **Supplementary File 1**)  Gene set library for GSEA  Click here for additional data file
Genes (50): SLC44A2, FNDC4, MLLT6, UBC, PBXIP1, BRCA1, JAZF1, SKP2, ILK, FCER1G, TRIM37, IL11, CNTN4, SAE1, RHOG, PAK2, SMARCD3, CAMP, TWIST1, MRPS33, CCND2, NXT2, GRM6, ITGB4, SFTPD, HNF4G, MUC20, ZNF510, CTR9, TBX1, ELF2, HCK, P4HB, HAUS4, SLC71A2, SAA1, PSEN2, FBXL3, ARHGEF19, NLRP2B, RELB, NCOA3, TP53, ARRB2, FBXO7, CTNNB1, TBX20, TCF3, INPPL1, PRMT2

Column: DataSheet_1.xlsx-Supplementary_file_1-Unnamed_342
Caption: R-packages limma (28) and clusterProfiler (29) respectively. The gene set libraries for GSEA ( **Supplementary File 1**)  Gene set library for GSEA  Click here for additional data file
Genes (51): MSX2, FRMD4B, YBX2, PSME1, TCIRG1, PRKN, KLHDC7B, HAUS7, INSM1, ZNF630, CD36, UNC93B1, DDX5, BRCA2, P2RX7, ERCC8, ASAP3, UBB, PPM1F, NTRK1, NUP188, INHBC, NCOA3, ZNF629, MET, HSF1, RXRA, FAIM2, PROX1, SUPT4H1, STX1A, LAMA4, IL10, UBL4A, KIT, FGFR4, E2F6, LILRB1, ALAS2, EDNRB, OSMR, VCP, DCAF11, IKZF4, PAK1, NIM1K, MAVS, FBXL5, SECTM1, CD33, ACTA1

Column: DataSheet_1.xlsx-Supplementary_file_1-Unnamed_343
Caption: R-packages limma (28) and clusterProfiler (29) respectively. The gene set libraries for GSEA ( **Supplementary File 1**)  Gene set library for GSEA  Click here for additional data file
Genes (51): FGFR3, ANG, INHBB, UBE2J2, SH3RF1, ZNF613, VEGFA, IFITM2, BMI1, CTSD, RPGR, RHOA, NME6, FOXJ1, CAPRIN2, FOXD3, RPL18A, FBXL8, MCM8, RUNX1T1, NCOA1, PSME2, CCND2, MRPS2, ZBTB4, RTF1, DTL, RREB1, FRMPD1, ELF3, DLX4, CD27, MAST2, HHEX, RXRB, WASHC2A, NR3C1, HSPA9, CTSC, STK17A, PER2, ITGB3, KLHL15, GRM5, IL22, GDA, BUB3, E2F7, STYK1, FTMT, ADRB1

Column: DataSheet_1.xlsx-Supplementary_file_1-Unnamed_344
Caption: R-packages limma (28) and clusterProfiler (29) respectively. The gene set libraries for GSEA ( **Supplementary File 1**)  Gene set library for GSEA  Click here for additional data file
Genes (47): RAB6A, CPSF2, KLHL17, S1PR2, ADRB2, POLR2A, PTEN, ETS1, NOP53, FBXL7, PIK3R4, FGF19, ZNF624, UBE2G2, SUMO1, P2RX6, IL10, NCOA6, ONECUT1, STK17B, AMTN, HSF1, FBXO8, NME1, DNMT3L, CEP131, BMP2, CD3E, AP4M1, IL1B, INHBE, BRMS1, PCF11, TRIM32, GRM8, KIF5A, TGIF2, CAMP, E2F8, EDN1, PERP, FGFR2, KLHDC7A, THRB, IFITM3, CIRBP, FSTL1

Column: DataSheet_1.xlsx-Supplementary_file_1-Unnamed_345
Caption: R-packages limma (28) and clusterProfiler (29) respectively. The gene set libraries for GSEA ( **Supplementary File 1**)  Gene set library for GSEA  Click here for additional data file
Genes (51): SELPLG, ZGPAT, CELSR1, HAUS6, ZNF623, IL6, KLHL18, SYNCRIP, ATP6V1A, TBX20, MSLN, ADRB3, TTF1, ZFP82, RUSC1, ASAP1, ATMIN, HK1, TTBK1, RHOB, ARHGAP12, SIX3, HNF4A, CAPN3, POLR2B, BAHD1, MYO18A, FUCA2, NCOA1, LDB1, P2RX5, CFHR1, FOXD2, PTCHD1, BCL11A, THBS1, FGFR1, PER1, TP53INP1, TRIM33, CD53, CCNE1, SBNO1, CPSF1, HSF2, CNR2, SP100, B4GALT7, CBX4, UBE2G1, CD33

Column: DataSheet_1.xlsx-Supplementary_file_1-Unnamed_346
Caption: R-packages limma (28) and clusterProfiler (29) respectively. The gene set libraries for GSEA ( **Supplementary File 1**)  Gene set library for GSEA  Click here for additional data file
Genes (50): BST1, GRM7, ETS2, SKP1, NCOA4, P2RX4, FOXK2, PTPRJ, ELF4, DUS2, RPL10L, IFITM1, SBNO2, CTSC, CPSF4, HSPA5, STK3, CAP1, TLK1, SLIT2, TRIB1, PRKCSH, SREBF2, ZNF501, ATP6V1D, IL15, KLHL12, IGF2, AKAP8L, FGF10, SHOX, CDK5R1, HAUS1, PIK3CD, MAP4K4, PRC1, TBCK, IL20, SYK, NCOA1, PTPN11, SIN3A, MRPS7, LRR1, FUNDC2, TSSK6, GABPA, DMBX1, ROMO1, TRIM29

Column: DataSheet_1.xlsx-Supplementary_file_1-Unnamed_347
Caption: R-packages limma (28) and clusterProfiler (29) respectively. The gene set libraries for GSEA ( **Supplementary File 1**)  Gene set library for GSEA  Click here for additional data file
Genes (49): RPL10A, HLTF, DENND5A, ARHGAP10, RAB6A, IGF2BP2, IL21R, MLLT6, WDR5, ZNF500, KAT5, MYOCD, MRPS6, P2RX3, CCT2, NEUROD2, IL13, TFAP2B, EFNB3, UHRF1, NEK11, TAB2, PXN, RHOG, IL1A, NGF, IRGM, FUOM, FGF20, SREBF1, CNR1, CFHR2, IRF4, NCOA6, PARP15, LAMA1, PTPN13, PBRM1, VPS36, EIF5B, STK4, UVSSA, SKP2, LGALS1, CPSF3, RELT, ARRB1, CEBPA, TGIF1

Column: DataSheet_1.xlsx-Supplementary_file_1-Unnamed_348
Caption: R-packages limma (28) and clusterProfiler (29) respectively. The gene set libraries for GSEA ( **Supplementary File 1**)  Gene set library for GSEA  Click here for additional data file
Genes (50): PAK4, SUPT3H, MLX, PDGFRB, NR3C1, DBNL, UBL4B, TULP4, ZNF629, KLHL41, PPP2R2B, BEND5, TBC1D17, NEK10, RBM20, CAPN1, INSL3, CFHR5, VPS35, CTNNB1, CARD14, ARHGEF28, TAF4B, WNT11, RELN, PARP1, MRPS5, GLRB, POU3F3, INPP5K, C1QBP, MRTFA, ZNF621, NCOA4, KLHL13, PTPN14, CD53, FUT8, ARSK, TP73, ALYREF, SREBF2, NOD1, KLF4, ATMIN, RHBDD1, POLR2C, FHL2, IL1B, RERG

Column: DataSheet_1.xlsx-Supplementary_file_1-Unnamed_349
Caption: R-packages limma (28) and clusterProfiler (29) respectively. The gene set libraries for GSEA ( **Supplementary File 1**)  Gene set library for GSEA  Click here for additional data file
Genes (49): ACTG1, POLR2D, GADD45B, RPS4X, SYT6, RIGI, EEF1A2, PTPN5, VEGFC, IRF6, NOD2, PPP2R2A, ZNF860, BST2, EPC1, FGFR4, PDGFRA, TSHB, KLHL14, CAP1, ZBTB49, TMED4, TF, RPRD1B, CTSH, DYRK2, MRTFB, ZFPM1, UBL4A, DCAF16, CACNG3, P2RX2, RREB1, THOC2, TSSK4, IRAK2, GBA1, NCOA7, MME, SUPT5H, ARSI, PATL2, RGMB, CCL3, HMGA2, TBX5, PRICKLE1, CEACAM6, PAK3

Column: DataSheet_1.xlsx-Supplementary_file_1-Unnamed_350
Caption: R-packages limma (28) and clusterProfiler (29) respectively. The gene set libraries for GSEA ( **Supplementary File 1**)  Gene set library for GSEA  Click here for additional data file
Genes (52): SOX9, THBS3, CCT2, MT3, HAUS3, GALNT9, GAA, TFAP4, POLE, WWC1, KLHL10, NR5A2, ZNF91, MYOD1, IMMP1L, CDK5R1, DSCAM, TBX3, RYK, AUTS2, ZNF624, NCOA4, SYK, IL2RG, P2RX1, POLR2E, S1PR3, INSL5, THOC1, MKNK1, FGFR3, EIF2D, EEF1A1, PSEN1, IRF7, PTPRM, PTEN, VEGFD, EIF5B, CALR, NFIL3, IGF2BP1, FADD, ARSJ, FOXI3, PAK6, KLHL2, FERD3L, SNW1, SYT5, SKOR1, DCAF17

Column: DataSheet_1.xlsx-Supplementary_file_1-Unnamed_351
Caption: R-packages limma (28) and clusterProfiler (29) respectively. The gene set libraries for GSEA ( **Supplementary File 1**)  Gene set library for GSEA  Click here for additional data file
Genes (51): SRF, LRP8, ASPH, THOC3, ITGB8, SENP8, VCPIP1, DNAJA2, CREB1, DCSTAMP, GAA, RBM22, ARHGEF26, THBS3, FGFR2, ARSG, NDUFV2, CDC45, PSEN2, IL26, RCOR3, THBS2, HAUS2, GART, PAK5, KAT8, DBNL, IL1B, DKC1, PTPRO, ETV1, NSF, TGFB3, INHBA, WNT3A, ZNF623, RSF1, POLR2F, GNG13, ANKRD30A, DOT1L, CD36, KLHL3, FSHB, RPS3A, MRPS9, PLG, TIPE3, IRAK3, TSSK2, CREG1

Column: DataSheet_1.xlsx-Supplementary_file_1-Unnamed_352
Caption: R-packages limma (28) and clusterProfiler (29) respectively. The gene set libraries for GSEA ( **Supplementary File 1**)  Gene set library for GSEA  Click here for additional data file
Genes (49): PRLR, REG3A, CREG1, ACVR1C, SUPT5H, SLC71A1, SKOR2, TSSK3, MXD1, ZFPM2, EEF1E1, TRAPPC6A, SOX7, APOE, MKNK2, UBTF, ARHGAP19, ARHGEF12, THOC6, SYT4, GBE1, PIK3CG, NKAP, LCK, EIF4E, FOXI2, POLR2A, GNG12, QPCT, PWWP2B, TRIM27, TOX3, ATP5IF1, ETV2, RHOXF1, CAND1, BFAR, IL18, KLHL4, IL27RA, HGF, CCR7, DOCK7, CD34, MME, PDZD4, ATF6B, ATOH1, PLAT

Column: DataSheet_1.xlsx-Supplementary_file_1-Unnamed_353
Caption: R-packages limma (28) and clusterProfiler (29) respectively. The gene set libraries for GSEA ( **Supplementary File 1**)  Gene set library for GSEA  Click here for additional data file
Genes (50): ARSH, POLR2G, EXO1, YAF2, DDX3X, UBE2G2, ZNF585A, VHL, ASCC1, ZBED6, NOL9, EZR, QPCT, VWA1, WWC1, RGMA, GCLC, ARHGAP18, MMP9, SLC44A4, THBS4, POU3F2, FOXI1, CD74, KIF7, TGFB1, ARHGEF11, ATRAID, STIL, IL24, ETV3, ERBB2, TFAP4, CAB39, GAA, PPM1D, IGF1R, GCNT4, UBC, ADIPOQ, PYCR3, PGRMC1, CREB3, THBS2, ZACN, GNRH1, SYT3, ZNF501, THOC5, PSMB11

Column: DataSheet_1.xlsx-Supplementary_file_1-Unnamed_354
Caption: R-packages limma (28) and clusterProfiler (29) respectively. The gene set libraries for GSEA ( **Supplementary File 1**)  Gene set library for GSEA  Click here for additional data file
Genes (47): CREG1, IGF2BP3, NUP133, ARHGAP17, UBB, PTPRU, ARSL, BCAP31, CAMKK1, PAF1, ASCC2, POLR2H, VEGFA, PGRMC1, HIGD2A, AGER, FBXO4, POU3F3, ZNF500, WNT5A, ZNF585B, SYT2, KLHL5, IRAK1, ARHGEF16, ZNF93, POLR2B, THOC7, FAM20C, KIAA0586, SOX8, BARX1, PKD2, PPP2R1B, TFAP2B, CREB1, TENM4, PSMB10, KLHL6, PSPN, GCSH, ANO6, GSK3B, RRBP1, UBA52, RAB13, RASGRP4

Column: DataSheet_1.xlsx-Supplementary_file_1-Unnamed_355
Caption: R-packages limma (28) and clusterProfiler (29) respectively. The gene set libraries for GSEA ( **Supplementary File 1**)  Gene set library for GSEA  Click here for additional data file
Genes (51): SVOPL, PATZ1, UTP11, NR6A1, UBC, ZNF621, TAF4B, FLCN, AGER, CAMKK2, PABPC4, OSR1, AKR1C2, ARSF, POLD1, SUPT3H, UBD, ANO6, UBE2G1, YY1AP1, VEGFB, FUBP3, MAPK3, SDCBP, IGF1R, PSPC1, DENND2A, GSK3A, RCOR2, IL2, TRIM28, THBS4, QPCT, POLR2I, RAB3B, PCID2, SORT1, INSM1, ATRX, UBE2I, DCAF10, AIF1, CRKL, CDK11B, YARS2, COL18A1, TNFRSF11A, GDPD1, BARX2, DRC2, SVIP

Column: DataSheet_1.xlsx-Supplementary_file_1-Unnamed_356
Caption: R-packages limma (28) and clusterProfiler (29) respectively. The gene set libraries for GSEA ( **Supplementary File 1**)  Gene set library for GSEA  Click here for additional data file
Genes (51): TRIP11, RGMB, SMURF2, RAB17, ZDHHC13, NLRP14, TENM1, DIS3L2, APOB, TCF4, UBB, KLF1, TCF3, PODNL1, ARHGEF1, REG3G, TP63, GFOD1, POLR2C, ETV4, ID2, FLT3LG, PGRMC1, NUP160, POLR2J, ARHGAP15, RHOXF2, CDK11A, NR4A3, CALU, RBM5, SLC24A2, SYT1, INHBA, AHI1, MAP4K4, SVIP, FXN, APRT, PPP2R1B, RAD52, CXXC5, MYDGF, KLHL1, FBXO7, ATAD3A, UTP11, ZNF860, TCERG1, ITGB8, FBXW11

Column: DataSheet_1.xlsx-Supplementary_file_1-Unnamed_357
Caption: R-packages limma (28) and clusterProfiler (29) respectively. The gene set libraries for GSEA ( **Supplementary File 1**)  Gene set library for GSEA  Click here for additional data file
Genes (51): GDNF, SFMBT1, LIG4, ANO6, SLC47A1, TCEA1, RALA, ARHGEF18, ARHGAP23, HHEX, MXD4, WNT5A, IL4, MAP4K5, POLR2K, ARSD, ZFP92, MAPK1, ILK, POU3F2, SKOR1, NR5A2, ATP6V1F, VTA1, FOLR2, HYAL1, DAPK2, ETV5, GGA3, SMURF1, MAPK3, CAMK4, APRT, AKR1C3, POLD2, DLC1, MRRF, TCF3, FBXO6, FOXE1, IFT38, KBTBD4, RASGRP1, CITED2, ACVRL1, EIF5B, TGFA, ZNF587B, NLRP13, ADAMTS1, B2M

Column: DataSheet_1.xlsx-Supplementary_file_1-Unnamed_358
Caption: R-packages limma (28) and clusterProfiler (29) respectively. The gene set libraries for GSEA ( **Supplementary File 1**)  Gene set library for GSEA  Click here for additional data file
Genes (50): RAB9B, ITGB8, ARHGEF17, PTPRK, HILPDA, BRCA2, NFKBIA, NLRP12, POLR2D, ZHX3, TBX4, HYAL2, SFMBT2, ERN2, SLC25A5, DLC1, GCM1, CALCR, TRIP13, SLC24A5, SVIP, RAP1B, ZDHHC17, CHD8, TAF1B, TGFB1, POU3F3, MRPS16, NUP133, HOMEZ, ETV6, HDAC10, ATP6V1H, SYT9, NR5A1, GIPC1, TMEM119, DCAF11, ARHGAP22, ZNF609, ITGAV, BECN1, DAPK1, MSTN, NUMBL, GCG, POLR2L, KLHL2, ANKRD30A, KBTBD6

Column: DataSheet_1.xlsx-Supplementary_file_1-Unnamed_359
Caption: R-packages limma (28) and clusterProfiler (29) respectively. The gene set libraries for GSEA ( **Supplementary File 1**)  Gene set library for GSEA  Click here for additional data file
Genes (53): KBTBD7, ETV7, SYT8, CD47, DDX5, SDK1, DROSHA, AKR1B1, RPS6KA2, FGF19, CXCR4, MAPK1, PDGFRB, IL1B, FBXO9, CEBPA, MRPS17, HMGB2, RAB9B, HBB, ZNF608, SKOR2, SYDE2, ACVRL1, MPHOSPH8, MINK1, MIB2, ARRB2, RBMS1, GLRX2, TRIM24, ITGB7, APRT, PDPK1, HDAC6, KLHL3, GNGT2, SMARCA2, ATP5IF1, NLRP11, FOXD1, ABCD3, UMOD, NCBP2, RNF20, BTRC, WWC1, PEX2, POLR2E, FLOT1, POU4F1, RASA1, GFI1

Column: DataSheet_1.xlsx-Supplementary_file_1-Unnamed_360
Caption: R-packages limma (28) and clusterProfiler (29) respectively. The gene set libraries for GSEA ( **Supplementary File 1**)  Gene set library for GSEA  Click here for additional data file
Genes (48): GLRX5, DAPK3, KLHL20, IL6R, HYAL3, SUMO1, DCAF13, PDGFRA, CD47, PTPRJ, DLC1, MRPS14, SYT7, LRRFIP1, ZBTB2, INHBA, FKBP1A, SPEG, RCN1, KLHL5, IL17RA, ZNF616, BAK1, SLC47A2, CDH13, FGF17, FOXC2, BECN2, MNT, TSC22D4, PRPF19, CDCA7L, POLR2F, GALNT3, GNGT1, SLC35F6, NLRP10, TOX3, PJA1, TFAP2A, ASCC1, PEX14, DUX1, WNT6, IGFLR1, ARHGAP21, POLA1, BMP4

Column: DataSheet_1.xlsx-Supplementary_file_1-Unnamed_361
Caption: R-packages limma (28) and clusterProfiler (29) respectively. The gene set libraries for GSEA ( **Supplementary File 1**)  Gene set library for GSEA  Click here for additional data file
Genes (47): KLK8, GLS, ALDH3A2, CITED1, ABCD4, SYDE1, FGFR1, PER1, NFYA, ELF1, AXL, EREG, RIT2, ZNF615, RAE1, ARHGEF19, CAV2, VHL, TGFB2, HDAC3, DYNC1H1, TFAP4, CTTNBP2NL, LMTK2, ARRB1, ZHX1, KLHL7, PRL, IL7, IFNB1, POLR2G, RAB9B, RELA, ASCC2, ITGAV, MRPS15, CTR9, STAT5B, RGS17, TRIAP1, MMP2, PICALM, FADD, RAI1, SENP1, CALCA, SRC

Column: DataSheet_1.xlsx-Supplementary_file_1-Unnamed_362
Caption: R-packages limma (28) and clusterProfiler (29) respectively. The gene set libraries for GSEA ( **Supplementary File 1**)  Gene set library for GSEA  Click here for additional data file
Genes (47): ARNT2, CAV1, OSR1, ARHGAP20, KIF14, KLHL8, ETS1, CHMP3, OXSR1, MRPS12, ELF2, FAS, CD47, ZBTB1, WWC1, IRAK1, FOXC1, KIT, ITGB7, POLR2H, FGF10, SMARCA4, SENP2, WDR6, FLT1, TCIRG1, FAM170A, TRIM27, CFAP20, IL6, CAV2, CD46, CD44, KDM1A, RGS3, ATRX, PTPRE, GLS2, CD58, ABCF1, EGR1, SNX3, TOX2, INHBC, ZHX2, SDK2, ZNF611

Column: DataSheet_1.xlsx-Supplementary_file_1-Unnamed_363
Caption: R-packages limma (28) and clusterProfiler (29) respectively. The gene set libraries for GSEA ( **Supplementary File 1**)  Gene set library for GSEA  Click here for additional data file
Genes (46): TMIGD1, GLUL, BPTF, NEDD4, RAMP2, DUX4, TFAP4, KLHL6, ORM2, CITED2, ELF3, HBS1L, PJA2, TNFSF18, UBC, LMO2, AKTIP, BEND3, APLN, WWC2, RHOC, PPIF, NCBP1, ATP2A3, STK39, CILK1, GPER1, MATK, ZNF610, TAF1, KBTBD2, NQO1, PTK2B, CHMP7, PRDM5, TGFB1, PRTN3, ZBTB38, HDAC4, TWIST1, POLL, TGFA, DYNC1H1, DLG1, WDR5, INHBB

Column: DataSheet_1.xlsx-Supplementary_file_1-Unnamed_364
Caption: R-packages limma (28) and clusterProfiler (29) respectively. The gene set libraries for GSEA ( **Supplementary File 1**)  Gene set library for GSEA  Click here for additional data file
Genes (44): IGF2BP3, FGFR4, HDAC1, ARID4A, CPSF7, ERN1, DLG2, MLH1, TF, PML, ID2, UBB, DIS3L2, ID1, CD44, AXIN2, OMA1, ACACB, MBD3L5, DPEP1, PILRA, HNF4A, NCK1, BRCA1, AGGF1, DYNC1H1, TNFSF15, ATP2A2, NUP50, RIC8A, BUD23, FGR, DDX54, INHBE, KLHL9, F2RL1, ZMYND8, KLF1, CSTB, RB1CC1, WWC3, IL4R, MYDGF, ELF4

Column: DataSheet_1.xlsx-Supplementary_file_1-Unnamed_365
Caption: R-packages limma (28) and clusterProfiler (29) respectively. The gene set libraries for GSEA ( **Supplementary File 1**)  Gene set library for GSEA  Click here for additional data file
Genes (46): ID3, NPNT, PILRB, PSEN1, CAMTA1, CPSF2, PEX5, PSMD10, HIP1, IKZF2, KIT, FGFR3, RIMS3, DLG3, CD44, ZAP70, SMYD2, POLR2I, WNT1, ZFP92, ZNF385A, POU3F3, BRCA2, ORM2, RUNX2, AMPH, NCK2, PTPRC, KBTBD3, CEBPB, LOXL2, AMBRA1, TDRD9, PRL, ERN2, ELF5, RAF1, ARHGEF2, ATP2A1, FLT3, TNFSF13, CD63, ACACA, GMPR, AKR1B1, AXIN1

Column: DataSheet_1.xlsx-Supplementary_file_1-Unnamed_366
Caption: R-packages limma (28) and clusterProfiler (29) respectively. The gene set libraries for GSEA ( **Supplementary File 1**)  Gene set library for GSEA  Click here for additional data file
Genes (45): NEUROD4, MRPS11, FGFR2, TFAP2A, ADAMTS8, HOXB13, PROC, ACVR1, PPP3CB, MT3, CHMP5, HDAC2, CLCN4, CRIP1, CARM1, PDZRN3, MMP9, PTPRD, ORM2, TBX4, MBD3L3, TNFSF14, RNF14, DDX3X, H4C1, NUP153, ECM1, MOS, WNT5A, DLG4, CD34, RPS6KB2, ORM1, POLR2J, RIN2, CCNE2, CSTB, LOXL3, NUP54, RPGR, CAMTA2, CDX2, TTI1, WNT3, ID2

Column: DataSheet_1.xlsx-Supplementary_file_1-Unnamed_367
Caption: R-packages limma (28) and clusterProfiler (29) respectively. The gene set libraries for GSEA ( **Supplementary File 1**)  Gene set library for GSEA  Click here for additional data file
Genes (44): RNF20, RAF1, GNE, CD63, ARHGAP35, RELA, GSK3B, ZMYND11, ADD2, IL26, SFRP2, CCDC28B, GDI2, WNT4, KBTBD8, CRX, OSM, STC2, IL7R, PPBP, RPS6KB1, NUP58, CPSF1, BMAL2, POLR2K, MSTN, CCNE1, ZBTB5, RNF181, NUP155, CD33, ID4, CLEC16A, DNM1, SEC14L2, BCL9L, MMP9, CNBP, PPP2R5C, FLT4, ETS2, GDNF, CSTB, CTSH

Column: DataSheet_1.xlsx-Supplementary_file_1-Unnamed_368
Caption: R-packages limma (28) and clusterProfiler (29) respectively. The gene set libraries for GSEA ( **Supplementary File 1**)  Gene set library for GSEA  Click here for additional data file
Genes (45): RNF44, LMO4, CD36, VDR, DEPDC1, FAF2, ARAP3, ZFP14, XIAP, GH1, IGHMBP2, PDZRN4, UBA7, CHMP1A, AVEN, CXXC1, C5AR1, ATOH8, ZNF616, TALDO1, PTPRB, MBD3L4, CLCN2, RPL7A, CSRNP1, SUZ12, PEAK1, GCLC, PC, YWHAH, ESR1, CD63, SHPK, GNG7, ZBTB49, DEAF1, FOXH1, PRKN, HP1BP3, ORM1, PNCK, TGFBR1, HNF4A, FGF19, TRAF3IP2

Column: DataSheet_1.xlsx-Supplementary_file_1-Unnamed_369
Caption: R-packages limma (28) and clusterProfiler (29) respectively. The gene set libraries for GSEA ( **Supplementary File 1**)  Gene set library for GSEA  Click here for additional data file
Genes (45): CAB39, F2RL3, KLHL9, BASP1, TBP, CPSF4, CLCN1, BCOR, BMP7, UBA6, WASHC1, PCSK9, CARD14, PPP2R5B, IKZF5, RNPC3, TCIRG1, VDR, NOL3, DOT1L, HJV, RAI1, HMX1, ZNF615, NR4A2, COX17, NPM1, AURKA, ECD, POMK, FGFR1, GPAT4, MIF, LIFR, DET1, POFUT1, NEUROD1, TNFAIP8, CD38, TULP3, POLR2L, ORM1, GDI2, SLC20A1, AHI1
